Paper: PMC7806883
Source: Rummagene, which extracts columns of genes from supplementary tables. Genes are given as human symbols even where the study used another organism, and not in the table's order.

Column: 41598_2020_Article_79208.nxml--Target_gene
Caption: primers (Integrated DNA Technologies, Singapore) designed using NCBI Primer-BLAST (https://www.ncbi.nlm.nih.gov/tools/primer-blast/) as listed in Table **6**  List of primers used for SYBR Green qPCROCLNCLDN3CLDN7TSLPDSG3GAPDH
Genes (6): CLDN3 CLDN7 DSG3 GAPDH OCLN TSLP
